Paper: PMC3177877
Source: Rummagene, which extracts columns of genes from supplementary tables. Genes are given as human symbols even where the study used another organism, and not in the table's order.

Column: 1746-6148-7-45.nxml--Gene
Caption: Primers for candidate genes (Table **1**)  Primers for RT-qPCR candidate genes were designed using Primer3 software [44] and based on bovine sequences obtained from the NCBI databaseIL1βIL2IL4IL8IFNγTNFαLymphotoxinTLR4NFkB1NFkB2GRαFasHaptoglobinCD62Lp21BPIACTBSDHAGAPDH
Genes (10): ACTB BPI CXCL8 GAPDH IL2 IL4 SDHA SELL TCEAL1 TLR4
